Paper: PMC13633785
Source: Rummagene, which extracts columns of genes from supplementary tables. Genes are given as human symbols even where the study used another organism, and not in the table's order.

Column: v1.xml-Table_3-Participant_ID
Genes (19): FAU, HTR1E, PSMD1, RPS13, RPS15, RPS16, RPS17, RPS18, RPS19, RPS20, RPS21, RPS23, RPS24, RPS25, RPS26, RPS27, RPS28, RPS29, RPS5
